Paper: PMC3199282
Gene lists read by software from the paper's tables and supplementary files (Rummagene). Names were converted to human gene symbols, whatever the organism studied; row order is not kept.

Column: 1471-2164-12-482.nxml--Unnamed_1
Caption: The relative expression level was estimated for these nine genes (Table **6**)  RT-qPCR validation of expression differences identified by transcriptome sequence analysisGeneSCGNITGA8CDONHTR2CKCNMA1LCORPRRG2LRRC20SLITRK6
Genes (9): CDON, HTR2C, ITGA8, KCNMA1, LCOR, LRRC20, PRRG2, SCGN, SLITRK6
